Paper: PMC8650533
Gene lists read by software from the paper's tables and supplementary files (Rummagene). Names were converted to human gene symbols, whatever the organism studied; row order is not kept.

Column: 40104_2021_638_MOESM2_ESM.xlsx-Sheet1-Gene_name
Caption: a high level, and DMRT1 expression decreased slightly, while STRA8 expression initiated (Fig. 4C, **supplementary Table2**)  Additional file 2 supplementary Table2. The expression of the genes involved in spermatogonia proliferation and differentiation in spermatogonia subsets
Genes (17): SDC4 CCND1 KIT CENPA DMRT1 PCNA ZBTB16 CCND2 FGFR3 STRA8 UCHL1 DMRTB1 SYCP3 SYCP2 ID4 ETV5 SPRY1
